Gene lists read by software from the paper's tables and supplementary files (Rummagene). Names were converted to human gene symbols, whatever the organism studied; row order is not kept.

Genes (5): CSF1 IGF1 CCL2 CD40 CSF1R
Column: fcell-06-00131.nxml--Molecular_target
Caption: Table **1**  Summary of combination treatments of chemotherapy and stromal targeting agentsCSF1RCSF1CCL2CD40SmoIGF

Paper: PMC6189297
